Paper: PMC12244223
Source: Rummagene, which extracts columns of genes from supplementary tables. Genes are given as human symbols even where the study used another organism, and not in the table's order.

Column: main.nxml-Table_2-CNS_cell_type
Genes (10): TMEM119, NCAM1, GAP43, LRP1, MOG, GRIN2A, ITGA6, FTH1, LAMP2, GFAP
